Paper: PMC10708991
Gene lists read by software from the paper's tables and supplementary files (Rummagene). Names were converted to human gene symbols, whatever the organism studied; row order is not kept.

Column: mmc1.xlsx-Supplemental_Table_1-Marker
Caption: Supplemental Tables
Genes (19): B3GAT1 CCR4 CCR6 CCR7 CD14 CD19 CD24 CD27 CD28 CD38 CD4 CD8A CEACAM8 CXCR3 CXCR5 IL3RA IL7R NCAM1 PTGDR2

Column: mmc1.xlsx-Supplemental_Table_2-Reagent
Caption: Supplemental Tables
Genes (11): CCR7 CD19 CD200 CD27 CD4 CD69 CD8A CXCR5 ICOS TNF TNFRSF4
